Paper: PMC11018521
Source: Rummagene, which extracts columns of genes from supplementary tables. Genes are given as human symbols even where the study used another organism, and not in the table's order.

Column: 41588_2024_1684_MOESM4_ESM.xlsx-Data_S3-Unnamed_1
Genes (77): ABCA6 AKAP9 APBA1 APOC1 ARHGAP10 CCNF CD36 CDK6 CGNL1 CHSY1 COL21A1 COL4A4 CREB3L3 CRISPLD1 DENND4C DIS3L2 DOCK8 DTL DYSF EGLN1 EHD3 EIF3M EPB41 EXT1 FCGR3A FCGRT FRAS1 GAS6 GH1 GYPA HBA1 HBA2 HGFAC HMGA2 HSCB HSPA6 IFRD2 IHH INSR JAK2 KDM5B MSR1 MYO1B NEB NKAIN1 NLRP3 NMRK2 NTAN1 PACSIN2 PARVB PCSK9 PLIN1 PRKG2 PRPSAP1 PTPRH PTPRJ R3HDM4 RFC1 RNF10 RRP12 RTTN RUNX1 SAMHD1 SLC13A1 SLC2A14 SLC2A3 SLC34A3 SLFN14 SLTM STAB2 TAOK3 TNRC6B TRANK1 UHRF1 UHRF2 USP14 ZNF451

Column: 41588_2024_1684_MOESM4_ESM.xlsx-Data_S3-Unnamed_14
Genes (58): ABCA6 AKAP9 APBA1 APOC1 ARHGAP10 CCNF CD36 CDK6 CGNL1 COL21A1 COL4A4 CREB3L3 CRISPLD1 DENND4C DIS3L2 DOCK8 DTL DYSF EIF3M EPB41 FCGRT FRAS1 GAS6 HGFAC HMGA2 HSCB IFRD2 IHH INSR JAK2 KDM5B MSR1 MYO1B NEB NKAIN1 NMRK2 PARVB PCSK9 PRKG2 PRPSAP1 PTPRH PTPRJ RFC1 RNF10 RRP12 RTTN RUNX1 SAMHD1 SLC13A1 SLC34A3 SLFN14 SLTM STAB2 TAOK3 TNRC6B TRANK1 UHRF1 UHRF2

Column: 41588_2024_1684_MOESM4_ESM.xlsx-Data_S4-Unnamed_4
Genes (102): ACAN ADRB2 AHNAK2 AKAP13 AMY2A C4B CD160 CDK11A CELA3B CES1 CFHR4 CLEC18C CTRB2 CYP21A2 CYP2E1 DOK3 EIF3CL FAM186A FCGR2A GGT1 GOLGA6A GOLGA6D GOLGA6L4 GOLGA6L9 GP1BA GPAT2 GSTM1 GTF2H2 GTF2H2C GYPA GYPE HBA1 HBA2 HBZ HGFAC HLA-A HP IFITM3 KIR3DL1 KLK15 LILRB2 LPA LRRC37A2 MUC1 MUC12 MUC20 MUC6 NBPF1 NBPF20 NCF1 NEB NPIPB13 NPIPB2 NPIPB8 NPIPB9 NPY4R ORM1 PCDHB11 PDE4DIP PGA4 PLEC PLEKHM1 POLR2J POLR2J2 PRUNE2 PSG8 RAC1 RASA4B RETSAT RHCE RHD ROCK2 SERF1B SIGLEC11 SIGLEC14 SIGLEC5 SIRAL2 SLC2A14 SLC35E2B SMN1 SMN2 SPDYE16 SPDYE6 SULT1A1 TARP TBC1D3K TCF4 THADA TNXB TOR1B TPPP TTN UBC UGT2B15 WASHC2A WHR1 XRCC5 ZC3H11B ZDHHC11 ZDHHC11B ZNF208 ZNF92

Column: 41588_2024_1684_MOESM4_ESM.xlsx-Data_S4-Unnamed_5
Genes (83): ACAN ACOT1 ADRB2 AHNAK2 AKAP13 APOBEC3B C4B CD160 CDK11A CELA3B CES1 CLEC18C CTRB2 CYP21A2 CYP2E1 DOK3 EIF3CL FAM186A FCGR2A FCGR3B GGT1 GOLGA6L4 GOLGA6L9 GP1BA GPAT2 GSTM1 GTF2H2 GTF2H2C GYPA GYPE HBA1 HBA2 HBZ HGFAC HLA-A HP IFITM3 KANSL1 KIR3DL1 KLK15 LILRB2 LPA LRRC37A MUC12 MUC20 MUC6 NCF1 NEB NPIPB8 NPIPB9 NPY4R ORM1 PCDHB11 PDE4DIP PLEC PLEKHM1 POLR2J POLR2J2 PRODH PRUNE2 PSG8 RAC1 RETSAT RHCE RHD ROCK2 SERF1B SIGLEC11 SIGLEC14 SIRPB1 SLC2A14 SMN1 SPDYE16 SULT1A1 TNXB TTN UBC UGT2B15 WASHC2A WHR1 ZC3H11B ZDHHC11B ZNF92

Column: 41588_2024_1684_MOESM4_ESM.xlsx-Data_S5-Unnamed_2
Genes (28): ALOXE3 APC ATM BRCA1 BRCA2 CHEK2 COX10 ENG GATA3 HBA1 HBA2 HBM HBQ1 LDLR MIP MSH6 PARN PAX6 PCSK9 PROS1 SEC63 SERPING1 SLC7A9 STK11 TET2 TMEM170A VHL VWF
